Paper: PMC12649801
Gene lists read by software from the paper's tables and supplementary files (Rummagene). Names were converted to human gene symbols, whatever the organism studied; row order is not kept.

Column: jpr-18-6225.nxml-Table_6-Unnamed_0
Genes (5): CTRL, IRF6, NT5C, OPN1SW, TAT
